Paper: PMC3394994
Source: Rummagene, which extracts columns of genes from supplementary tables. Genes are given as human symbols even where the study used another organism, and not in the table's order.

Column: fimmu-03-00175.nxml--Name
Caption: evaluate the relationship between chemokine/chemokine receptor genes and inflammatory diseases including cardiovascular diseases. Table **3**  Examples of chemokine/chemokine receptor single nucleotide polymorphisms (SNP) associated with cardiovascular diseasesCCL2CCL5CCL11CXCL5CXCL8CXCL12CCR2CCR5CX3CR1
Genes (20): CX3CR1, CCRL2, CXCR4, CCR7, CXCR6, CCR3, CCR5, XCR1, FPR2, CCR1, CCR8, CCR2, CXCR2, ACKR3, ACKR1, CXCR1, CCR4, CCR10, CCR6, CXCR5

Column: fimmu-03-00175.nxml--Official_symbol
Genes (49): CCL11, CCL16, CXCL6, CCL1, CXCL17, CXCL8, CXCL16, CXCL13, CXCL9, CCL14, XCL1, CCL23, CCL4, CXCL1, CCL5, CCL15, CCL3L1, CCL17, CCL2, CXCL2, CCL27, PF4V1, CCL8, XCL2, PF4, CCL3L3, CCL4L2, CCL21, CCL24, CCL20, CCL22, CCL13, CCL19, CXCL3, CCL26, CXCL12, CCL18, CX3CL1, CCL7, CXCL11, MIF, CXCL5, CXCL14, CCL28, PPBP, CXCL10, CCL3, CCL25, CCL4L1

Column: fimmu-03-00175.nxml--Gene
Genes (9): CCL2, CCR5, CCL11, CXCL12, CXCL5, CXCL8, CCL5, CX3CR1, CCR2
